Paper: PMC7320020
Source: Rummagene, which extracts columns of genes from supplementary tables. Genes are given as human symbols even where the study used another organism, and not in the table's order.

Column: 41598_2020_Article_66633.nxml--Nearest_genes; 41598_2020_Article_66633.nxml--Nearest_gene
Caption: LH levels, according to the genotypes in the PCOS group, are presented in Table **4**  Luteinizing hormone levels in relation to genotypes in the PCOS group. Data are presented as the geometric means (95%CI)FSHBFSHRLHCGRTOX3RAB5BKHDRBS3YAP1THADADENDD1AINSRC9orf3SUMO1P1
Genes (10): TOX3, KHDRBS3, LHCGR, FSHR, INSR, RAB5B, FSHB, THADA, AOPEP, YAP1
